Source: Rummagene, which extracts columns of genes from supplementary tables. Genes are given as human symbols even where the study used another organism, and not in the table's order.

Genes (5): SERAC1, POLG, OPA3, DNAJC19, TMEM70
Column: v1.xml-Table_1-Mutated_genea

Paper: PMC4016128
